Paper: PMC8899180
Source: Rummagene, which extracts columns of genes from supplementary tables. Genes are given as human symbols even where the study used another organism, and not in the table's order.

Column: JCMM-26-1351-s003.xlsx-Sheet1-Protein
Caption: Table S2  Click here for additional data file
Genes (13): SERPINE1, MTHFD1, CPA4, C4BPA, GGNBP2, A2M, POR, SPAG5, AXL, ENO1, PTPN12, FTH1, TIMP1
